Paper: PMC5801399
Gene lists read by software from the paper's tables and supplementary files (Rummagene). Names were converted to human gene symbols, whatever the organism studied; row order is not kept.

Column: Table1.XLSX-Sheet1-Table_S1_Human_spliceosome_components_examined_for_differential_gene_expression_by_gene-level_and_transcript_isoform-level_RNAseq
Caption: Other investigators found that the average length of ASE transcripts decreases with infection. Figure **S1**  Human spliceosome components examined for differential gene expression by gene-level and transcript isoform-level RNAseq  Click here for additional data file
Genes (130): AQR, BCAS2, BUD13, BUD31, C9orf78, CACTIN, CCAR1, CCDC12, CD2BP2, CDC40, CDC5L, CDK10, CHERP, CRNKL1, CTNNBL1, CWC15, CWC22, CWC25, CWC27, DDX23, DDX41, DDX46, DHX15, DHX16, DHX35, DHX8, EFTUD2, EIF4A3, ESS2, FAM32A, FAM50A, FRA10AC1, GPATCH1, GPKOW, HNRNPA1, HNRNPAB, HNRNPC, HTATSF1, IK, ISY1, LENG1, LSM2, LSM3, LSM4, LSM5, LSM6, LSM7, MAGOH, MFAP1, NAA38, NOSIP, PHF5A, PLRG1, PPIE, PPIG, PPIH, PPIL1, PPIL2, PPIL3, PPWD1, PQBP1, PRCC, PRPF18, PRPF19, PRPF3, PRPF31, PRPF38A, PRPF4, PRPF40A, PRPF6, PRPF8, PUF60, RBM10, RBM17, RBM22, RBM25, RBM5, RBM8A, RBMX2, RNF113A, SAP18, SART1, SDE2, SF1, SF3A1, SF3A2, SF3A3, SF3B1, SF3B2, SF3B3, SF3B4, SF3B5, SF3B6, SLU7, SMNDC1, SMU1, SNIP1, SNRNP200, SNRNP40, SNRNP70, SNRPA, SNRPA1, SNRPB, SNRPB2, SNRPC, SNRPD1, SNRPD2, SNRPD3, SNRPE, SNRPF, SNRPG, SNU13, SNW1, SRRM2, STEEP1, SUGP1, SYF2, TFIP11, THRAP3, TXNL4A, U2AF1, U2AF2, U2SURP, USP39, WBP11, WBP4, WDR83, XAB2, ZMAT2, ZNF830

Column: Table3.XLSX-Sheet1-Table_S3_Panther_GO-Slim_Biological_Processes_associated_with_alternatively_spliced_isoforms_after_A_phagocytophilum_infection_of_ATRA-differentiated_HL-60_cells; Table3.XLSX-Sheet1-Unnamed_1
Caption: GO analysis identified 53 processes, which have relevance for A. phagocytophilum fitness (Tables S2, **S3**)  Panther GO-Slim Biological Processes associated with alternatively spliced isoforms after A. phagocytophilum infection of ATRA-differentiated HL-60 cells  Click here for additional data file
Genes (49): ALS2CL, ARAP1, ARHGAP30, ASB2, ATOH8, BBC3, BTN2A1, CARD19, CCR2, CD36, CD74, CDKN2D, CEACAM1, CKB, CLEC4A, CTSS, DNAJB2, FADS2, FAM20C, FCER1G, FTH1, HCST, HPD, ITGAX, KCTD15, KDM4B, KIAA0930, LRRC25, LSS, MILR1, MS4A3, MSH6, MSMO1, MYC, NECAP1, NFATC1, NFKB2, NOLC1, P2RY2, PLPPR2, PRKAG2, RALGDS, RNF19B, SAT1, SLC17A9, SRRT, TAF13, TYROBP, UPP1
